Paper: PMC5984780
Gene lists read by software from the paper's tables and supplementary files (Rummagene). Names were converted to human gene symbols, whatever the organism studied; row order is not kept.

Column: 12864_2018_4820_MOESM3_ESM.xls-Genes-Genes_targeted_by_piRNAs_originated_from_stage-enriched_piRNA_clusters
Caption: cluster-derived piRNAs targeted similar TEs, which are predominantly CR1 and ERVL elements (Additional file **3**)  Table S4. Genes and TEs targeted by stage-enriched piRNA cluster-derived piRNAs. (XLS 69 kb)
Genes (153): ACVR2B ADAMTS20 ADARB1 ADCK1 ADCY1 ADCY8 ANO2 ARFGEF1 ARID4A ARL13B ATRX AUH BANP BLTP3B CADM2 CALCR CAPS2 CBLB CCDC122 CCDC91 CCND2 CD180 CD38 CD9 CDH12 CDH8 CEP162 CFI CFTR CNTN5 COG6 COL4A2 COL5A2 COX16 CPNE4 CRHR2 CSMD1 CSMD3 CTNNA3 CTTNBP2 DAPP1 DBX2 DDX4 DGKQ DIAPH2 DMC1 DMD DRD3 DYNC2LI1 DZIP1 ELF1 ENOX1 EPB41L4A ERC2 FAM76B FAR1 FARS2 FSTL5 FUT9 GABRB3 GBE1 GFOD1 GLS GNAQ GPAM GRID2 GSAP HECW1 IL15 IQSEC3 KCNK17 KHDRBS2 KLF12 KLHL1 KLHL29 LANCL3 LIN9 LMBRD2 MAGI2 MBOAT2 ME1 MND1 MOXD1 MRPS31 MSH3 MYOM2 NDUFAF2 NFAT5 NISCH NMBR NR1D2 NRG2 OTOGL PDE4D PDGFC PDIA6 PIBF1 PIK3C3 POC1B POGLUT2 POU6F2 PPFIA2 PPP2R2C PPP2R3A PRR5 PRSS12 PTCHD4 PTPRM PTPRU PUF60 RAD51B RAPGEF2 RAPGEF4 RBFA SACS SCIN SETBP1 SHPRH SIL1 SKA3 SLC10A7 SLC16A14 SLC25A30 SLC36A4 SLC44A3 SLX9 SMARCA2 SMCO4 SPON1 SPTLC1 SRGAP1 SUGCT SULT4A1 SYT1 TAFA5 TAPT1 TBC1D32 TBC1D5 TDRD7 TENM2 TLL1 TMEM131L TMEM167A TMTC2 TPK1 TSHR UBAP2 VIPR1 VPS13B WDSUB1 ZDHHC21 ZFAND1 ZFPM2

Column: 12864_2018_4820_MOESM3_ESM.xls-Genes-Unnamed_1
Genes (68): A2ML1 ANO3 APCDD1 ASXL3 ATP10A ATP8A1 BBOX1 BCAP29 BICC1 BIRC6 BTN1A1 BUD13 CACNA1B CCNF CNGA3 COL6A3 DYNC1I1 EGFR EPHA3 EXOC6B FANCC FER FRAS1 FRY GAP43 GART GATA4 GCHFR GLRX GRM5 HHIPL1 HS3ST5 IQCK ITIH5 KCND3 LAPTM5 LCMT2 LGR5 MARCHF8 MCM9 MPHOSPH8 MT-CYB MT-ND5 NCAM2 NEBL NHSL1 NLGN1 OTOG PCCA PI4KA PLA2G4A PPEF1 RICTOR RXYLT1 SAMD12 SKIC3 SPTBN1 TAF2 TASP1 TGFB2 TMEM192 TRAPPC12 TTC33 USP25 VPS13A XYLB ZFAND4 ZMYM3

Column: 12864_2018_4820_MOESM3_ESM.xls-Genes-Unnamed_2
Genes (307): ABCA1 ACOT12 ACP1 ACSS3 ADAM12 ADAMTS19 ADCY1 ADGRB1 ADK AGPAT3 AIMP1 AKAP7 AKT3 ALDOB ANK3 ANKRD55 ANKS1B ANKS6 ANO10 ANO4 ANTXR2 ANXA5 AOAH AP3B1 AQP3 ARB2A ARHGAP10 ARHGAP15 ARHGAP42 ARL15 ARMC3 ARNT ASAP1 ATL2 ATRN BABAM2 BNC2 BORA BRINP3 BRSK2 CABCOCO1 CACNA2D1 CAVIN4 CCDC88A CCL1 CCNH CDH10 CDH12 CDH18 CDH9 CDK7 CDKAL1 CENPK CFAP90 CHD7 CHN2 COBL COG2 COL14A1 COL15A1 COL19A1 COLEC12 CPLX1 CPM CPNE8 CPQ CRPPA CTNNA2 CWC27 DACH1 DCP2 DCUN1D4 DDX10 DGKH DGKI DIPK2A DLC1 DLGAP1 DLGAP4 DOCK9 DOK6 DTNA DTWD2 DYRK3 DYSF EDIL3 EFHC2 ELF2 EPHA6 EPHB6 EPM2A EPSTI1 ERBIN ERG FAT3 FBXL17 FBXW7 FNDC4 FZD3 GABRP GAS7 GDPD5 GGPS1 GHR GLB1 GLI3 GNAZ GPC5 GPC6 GPR158 GRIA4 GRID1 GRIK2 GSDME GSTZ1 GTF2F2 HAPLN1 HLCS HMCN1 HOMER1 HSF2 HYKK IKZF5 INPP4B INPP5A INTS4 ITGA1 JAM2 KATNB1 KCND2 KCNH1 KCNQ3 KIF13A KLHL3 LANCL2 LDAH LHFPL2 LMNB2 LRP8 LYRM4 LYZ MALRD1 MAP4K5 MBNL2 MCC MCPH1 MDGA2 METTL15 MGLL MLLT3 MRPL3 MRPS27 MRS2 MTREX MYBL1 MYCBP2 MYO16 NBEA NDFIP2 NDRG3 NEK11 NEK5 NEO1 NFXL1 NKAIN2 NOL4 NOTO NOX4 NPDC1 NR3C2 NRXN1 NSMCE2 NTF3 NTRK2 NXNL2 NXPH1 OGDHL OR52R1 OSBPL1A OXCT1 PACC1 PCDH15 PCNT PDZRN4 PELI2 PIAS2 PLCB1 PLCXD3 PMM2 POC1A POT1 PPEF1 PPP2R5D PRIMPOL PRKCE PRKD1 PRKN PRMT3 PTCH1 PTK2 PTPRT PUSL1 PXDNL PXYLP1 RAB20 RAB6A RABL6 RAI14 RALBP1 RALYL RAMP3 RASA3 RASL10A RCBTB2 RECK RELCH REV3L RFX4 RGS20 RIMKLB RIMS1 RIT2 RNASET2 RNLS ROBO2 ROR2 RPS6KA2 RSPO3 RTN4 RTTN RWDD4 SAMHD1 SBSPON SCRIB SEC14L1 SEMA3D SEMA3E SEMA4D SEMA5A SENP6 SH3BP2 SHC3 SHISAL1 SLC16A10 SLC16A2 SLC1A1 SLC1A3 SLC24A2 SLC35F1 SLC39A11 SLC3A1 SLC6A2 SLC9D1 SLIT2 SMAP1 SMARCD3 SMC1B SMC2 SNRK SNTG1 SOBP SORD SSBP2 ST8SIA5 STAT4 STK31 STS SVIL SYNPO2 SYT16 TAPBPL TBC1D22A TBC1D30 TEAD4 TENM3 THRB THSD7A TJP2 TMEM204 TNS3 TPK1 TRABD2A TRADD TRAPPC9 TRIM24 TSPAN9 TTC3 TTLL1 TUBGCP2 UBXN2A UQCRC2 USP34 USP35 VAPA VOPP1 VPS41 VSNL1 VWA8 WDFY2 WDHD1 WDR19 WDR70 ZDHHC17 ZNF236 ZNF451 ZNF704 ZNF804B

Column: 12864_2018_4820_MOESM3_ESM.xls-Genes-Unnamed_3
Genes (61): AGTR2 BMP3 CAAP1 CAMK4 CBFA2T2 CDC5L CFAP58 CHCHD3 CLASP2 CWH43 CYP39A1 DENND4C DYNLRB1 EFCC1 ELMO1 ENDOD1 EXOC4 FAM219A FGF10 FOXK2 GALNT17 GALNTL6 GDAP1L1 GRHL3 GSG1L HNMT HYAL1 IKZF2 KCNMA1 KIAA1217 KLHL22 KPNA3 LIMS1 MAVS NPSR1 PDE1C PGAP4 PGLS PIGG PLA1A PLLP PRTG RAD54L2 RNF123 RNF2 RNF38 RNFT1 RUNX1 SHOC1 SLAIN1 SNX30 SRP72 STK24 SYNPO2L TMTC1 TOPORS TSKU UNC93B1 VPS35L WARS2 WRNIP1

Column: 12864_2018_4820_MOESM3_ESM.xls-Gene_Atlas-Blastodermal_Cell
Genes (11): ADARB1 ADCY8 CPNE4 CTTNBP2 FSTL5 GABRB3 IQSEC3 KLF12 LANCL3 PPFIA2 SYT1

Column: 12864_2018_4820_MOESM3_ESM.xls-Gene_Atlas-Unnamed_1
Genes (7): CADM2 CSMD1 HECW1 MAGI2 PPP2R2C RAPGEF4 SYT1

Column: 12864_2018_4820_MOESM3_ESM.xls-Gene_Atlas-Unnamed_3
Genes (6): ANO3 ATP8A1 GRM5 NCAM2 NLGN1 SAMD12

Column: 12864_2018_4820_MOESM3_ESM.xls-Gene_Atlas-Embryonic_Gonads
Genes (23): ADCY1 AKAP7 ANKS1B CHD7 CHN2 DLGAP1 DOCK9 DTNA GPR158 GRIA4 GRIK2 INPP4B INPP5A KCND2 NDRG3 NRXN1 PTCH1 RIMS1 SLC1A3 SNRK ST8SIA5 TSPAN9 ZDHHC17

Column: 12864_2018_4820_MOESM3_ESM.xls-Gene_Atlas-Unnamed_5
Genes (22): BRSK2 CDH10 COL19A1 DLGAP1 DLGAP4 EPHB6 FBXW7 KCNH1 NBEA NOL4 NTRK2 OSBPL1A PRKCE RASL10A RIMS1 SHC3 SLC35F1 SOBP SSBP2 SYT16 TTC3 VSNL1

Column: 12864_2018_4820_MOESM3_ESM.xls-Gene_Atlas-Unnamed_39
Genes (8): DTNA ELMO1 ENDOD1 FSTL5 NLGN1 NTRK2 SYT1 TGFB2

Column: 12864_2018_4820_MOESM3_ESM.xls-Gene_Atlas-Unnamed_40
Genes (8): ASXL3 ATP8A1 BRSK2 CADM2 GSG1L KCND2 KLF12 SLAIN1

Column: 12864_2018_4820_MOESM3_ESM.xls-Gene_Atlas-Unnamed_41
Genes (7): CLASP2 COL6A3 DOCK9 MAGI2 NCAM2 SHC3 SYT1

Column: 12864_2018_4820_MOESM3_ESM.xls-Gene_Atlas-Unnamed_42
Genes (5): CTTNBP2 HECW1 PTCH1 RASL10A SAMD12

Column: 12864_2018_4820_MOESM3_ESM.xls-Gene_Atlas-Unnamed_43
Genes (5): ANO3 CPNE4 CSMD1 FBXW7 NRXN1

Column: 12864_2018_4820_MOESM3_ESM.xls-GO_BP_EG-piRC-synaptic_transmission_22_434_GO_0007268
Genes (22): ADCY1 CPLX1 DLGAP1 DTNA GRIA4 GRID1 GRIK2 HOMER1 KCND2 KCNH1 KCNQ3 NRXN1 NTF3 PLCB1 PRKN RIMS1 RIT2 RPS6KA2 SHC3 SLC1A1 SLC1A3 SLC6A2

Column: 12864_2018_4820_MOESM3_ESM.xls-GO_BP_EG-piRC-positive_regulation_of_nervous_system_development_16_313_GO_0051962
Genes (16): BRINP3 COBL GDPD5 GLI3 KATNB1 LRP8 NRXN1 NTF3 NTRK2 PRKD1 ROBO2 SEMA4D SEMA5A SLIT2 SMARCD3 TENM3

Column: 12864_2018_4820_MOESM3_ESM.xls-GO_BP_EG-piRC-regulation_of_Ras_GTPase_activity_17_349_GO_0032318
Genes (17): ARHGAP10 ARHGAP15 ASAP1 DGKI DLC1 DOCK9 NTF3 NTRK2 PTK2 RALBP1 RASA3 RCBTB2 SCRIB SEMA4D SMAP1 TBC1D22A TBC1D30

Column: 12864_2018_4820_MOESM3_ESM.xls-GO_BP_EG-piRC-axon_guidance_17_367_GO_0007411
Genes (17): ANK3 CRPPA FZD3 GLI3 ITGA1 KCNQ3 MYCBP2 NEO1 NRXN1 NTF3 PTK2 ROBO2 RPS6KA2 SEMA3E SEMA4D SEMA5A SLIT2

Column: 12864_2018_4820_MOESM3_ESM.xls-GO_BP_EG-piRC-regulation_of_neuron_differentiation_18_405_GO_0045664
Genes (18): BRINP3 CCDC88A COBL FAT3 GDPD5 GLI3 KATNB1 LRP8 NTRK2 PRKD1 PTK2 ROBO2 RTN4 SEMA4D SEMA5A SLIT2 TENM3 TTC3

Column: 12864_2018_4820_MOESM2_ESM.xls-piRNA_diff_assoc_genes-Unnamed_1
Caption: in union (Fig. 3a), among which 193 transcripts were differentially expressed (fold change > **2**)  Table S2. Number of piRNAs (in piRPM) mapped to TEs embedded in the transcripts that are differentially associated between E11G and E14G piRNAs. (XLS 109 kb)
Genes (63): ACVR2B ADGRB1 ANGPTL2 ANO2 ASPM CACNA1B CDC42SE2 CDH12 CHCHD3 CIP2A DDX4 DDX41 DDX42 DDX46 DDX47 DDX49 EDIL3 EXOC6B FBH1 GPC6 GREB1 GREB1L HAPLN1 HSF2 HSF2BP IL1RAPL1 KATNAL2 LCMT2 LIMS1 MAML2 MATCAP2 MAVS METTL15 MRPL17 NCMAP NEK11 NOVA1 NPDC1 NYAP2 PACC1 PAK3 PARPBP PCCA PCDH12 PIAS2 PIP5K1B PLIN2 PTPRD PTPRT PTPRU RALGPS1 RIMKLB RNLS RPL17 RPS8 RUNX1 RUNX1T1 SLC3A1 TDRD7 USP44 VCAN VPS35L ZFAT

Column: 12864_2018_4820_MOESM4_ESM.xls-EGpiRC_assoc_neuroGenes-Unnamed_1
Caption: these piRNAs and the transcripts bearing intragenic TEs of the same direction (Additional file **4**)  Table S5. Number of piRNAs (in piRPM) mapped to TEs embedded in the transcripts that are highly associated with piRNAs enriched in embryonic (E11 and E14) gonadal piRNA clusters (EG-piRC). (XLS 74 kb)
Genes (79): ADCY1 ANK3 ARHGAP10 ARHGAP15 ASAP1 BRINP3 CCDC88A COBL COBLL1 CPLX1 CRPPA DGKI DLC1 DLGAP1 DOCK9 DTNA FAT3 FZD3 GDPD5 GLI3 GRIA4 GRID1 GRIK2 HOMER1 ITGA1 ITGA11 KATNB1 KCND2 KCNH1 KCNQ3 LRIT2 LRP8 MYCBP2 NEO1 NRXN1 NTF3 NTRK2 PANK3 PLCB1 PRKD1 PRKN PTK2 PTK2B RALBP1 RASA3 RCBTB2 RIMS1 RIT2 ROBO2 RPS6KA2 RTN4 RTN4IP1 RTN4R RTN4RL1 RTN4RL2 SCRIB SEMA3E SEMA4D SEMA5A SHC3 SKIC3 SLC1A1 SLC1A3 SLC6A2 SLC6A20 SLIT2 SMAP1 SMARCD3 TBC1D22A TBC1D30 TENM3 TTC3 TTC32 TTC33 TTC36 TTC38 TTC39A TTC39B TTC39C

Column: 12864_2018_4820_MOESM1_ESM.docx-2-Primer_set
Caption: and in-house developed computational workflow dedicated to the identification of piRNA candidates (Additional file **1**)  Figure S1. High-confidence piRNA candidate identification pipeline. Figure S2. Examination of germ cell isolation efficiency using immunocytochemistry. Figure S3. Expression of potential spermatogonial stem cell (SSC) markers and genes encoding PIWI/piRNA pathway components in embryonic germ cells. Figure S4. Scheme for assessing ping-pong cycle piRNAs. Figure S5. Genomic association for piRNA candidates at each stage at a specific piRNA length. Figure S6. PiRNA distribution at the associated transcripts that reciprocally expressed compare to the quantity of mapped piRNAs (EDIL3, ANGPTL2, and PIP5K1B). Figure S7. PiRNA cluster analysis results. Figure S8. Schematic presentation of merging piRNAs from multiple stages. Figure S9. Venn diagram of number of transposable elements (TEs) and genes targeted by piRNAs from stage-enriched piRNA clusters. Figure S10. Stage-enriched piRNA clusters may contribute to stage-dependent regulatory roles. Figure S11. Ontology analysis of gene sets targeted by piRNAs from stage-enriched piRNA clusters under Enrichr: GO Biological Process 2015 category. Figure S12. Expression analysis via RT-qPCR on piRNA targeted genes associated with neural development. Table S1. Bioinformatic filtering results from high-confidence piRNA identification pipeline. Table S2. Number of piRNAs (in piRPM) mapped to TEs embedded in the transcripts that are differentially associated between E11G and E14G piRNAs. Table S3. Number of clusterable piRNAs before and piRNA cluster boundaries after adjustment. Table S4. Genes and TEs targeted by stage-enriched piRNA cluster-derived piRNAs. Table S5. Number of piRNAs (in piRPM) mapped to TEs embedded in the transcripts that are highly associated with piRNAs enriched in embryonic (E11 and E14) gonadal piRNA clusters (EG-piRC). Table S6. RT-qPCR primer sets. (DOCX 3433 kb)
Genes (41): ANGPTL2 ARID1A ASZ1 CACNA1B CASR CSMD1 EDIL3 FAM219A FEM1C GAPDH GDPD5 GFRA1 GPAT2 HAPLN1 KATNB1 LAPTM4B LRP8 MAEL NSD1 NTRK2 OTOG PARPBP PAX6 PIP5K1B PLRG1 POU5F1 PREPL PRKD1 RALGPS1 RNLS RUNX1 SEMA4D SEMA5A SMARCD3 SYK TDRD1 TDRD7 TDRD9 THY1 TRIB1 ZBTB16
